Paper: PMC10128017
Gene lists read by software from the paper's tables and supplementary files (Rummagene). Names were converted to human gene symbols, whatever the organism studied; row order is not kept.

Column: mbio.00588-23-s0008.docx-0-Specificity
Genes (19): CCR2, CCR4, CCR7, CD163, CD19, CD4, CD44, CD48, CD69, CD80, CSF1R, CXCR5, FOXP3, IL7R, ITGAE, KIT, PTPRC, SDC1, SELL
